Paper: PMC6290502
Gene lists read by software from the paper's tables and supplementary files (Rummagene). Names were converted to human gene symbols, whatever the organism studied; row order is not kept.

Column: 12864_2018_5303_MOESM4_ESM.xlsx-PAR_to_MFP-Symbol
Caption: Our analysis identified 1**4**  Complete list of genes considered in the development of the tissue cross-talk networks between mammary fat pad and parenchyma. (XLSX 37 kb)
Genes (78): ADGRL4 ADIPOR2 ANGPT1 APOBR BATF3 CALR CD244 CMTM3 CMTM4 CXCL10 CXCL5 CXCL9 DLX3 EGR1 ELL2 ELOC F2RL2 FCGR1A FCGR2B FFAR3 FRRS1 GDF11 GIPR GMFB GMFG GPR162 GPR68 GPRC5A HCFC2 HCRTR1 HEYL HLA-DRA HR HTATIP2 ICAM1 IL1B IL1RN IRF5 ITGAM ITGAV JUNB KLF10 LILRB5 MAFG MED24 MRC1 MSC NACC1 NFE2L1 NOCT NR4A3 NTF4 OSTF1 PBX4 PDLIM1 PGF PLA2R1 PLXNA1 PPARD PREB PTAFR PTGDR PYCARD RNF112 SKIL STRN3 TAX1BP3 TCF21 TLE4 TM2D1 TNFRSF12A TNFRSF25 TYROBP UBE2K WNT2 YWHAH ZFP36 ZHX1

Column: 12864_2018_5303_MOESM4_ESM.xlsx-MFP_to_PAR-Symbol
Caption: Our analysis identified 1**4**  Complete list of genes considered in the development of the tissue cross-talk networks between mammary fat pad and parenchyma. (XLSX 37 kb)
Genes (111): ADORA1 AKNA ALX4 APOBR ARID3A ARNT2 ASB9 BASP1 BEND6 BMP6 BRCA1 CBX2 CBX5 CCNE1 CCR1 CCR2 CD14 CD163 CD2 CD3D CD4 CD5 CD6 CD83 CD86 CKAP5 CLEC4A CMKLR1 CNTFR CSF1 CSF3R CXCL16 CXCR3 DLX3 DLX4 E2F3 EBF2 FANK1 FBXO15 FCER1A FCER1G FOXK2 FZD2 GHR GMFB GPR155 GPR37 GPR65 GPR75 GTF2A1 HDAC2 HEYL HMBOX1 HMMR HTR2A IGF2R IKZF1 IL10RA IL12RB1 IL15RA IL1R1 IL1R2 IL21R IL2RG ITGAL LAIR1 LMO4 LRP8 LRRC8D LZTS1 MAF MAFB MSC MSR1 NEO1 NGF NMUR1 NOCT NR2F1 NRP1 P2RY8 PAX1 PBX4 PKNOX1 PLAGL1 PLXNA1 PLXNC1 PRDM1 RAI14 REST RFX5 ROBO1 SELL SEMA7A SLAMF6 SMARCA4 SNAI2 SNCAIP SPN TFEC TGFB1 TLE4 TREM2 TRIM32 TTF2 TUB TYROBP UNC5C VAV1 VCAM1 ZSCAN12

Column: 12864_2018_Article_5303.nxml--Upstream_Regulator
Caption: 58 predicted activated and 11 predicted inhibited and 32 (MFP; 28 predicted activated and **4**)  IPA predicted up-stream regulator in mammary fat pad (MFP) of Holstein heifer calves (n = 6/treatment) performances fed pre-weaning (week 1 to 8 of life) an enhanced (EH) (1.08 kg of powder/calf/day, 28.9% crude protein, 26.2% fat, DM basis) or restricted (R; represents the industry standard or control) milk replacer (0.44 kg of powder/head/day, 20.9% crude protein, 19.8% fat, DM basis)fatty acidtretinoinLDLPDGF BBCSF2IL1BIL2IL3IL5OSMTNFAlpha cateninCrebPkc(s)AGTFGF2GH1TGFB1VEGFAPPARGS100A9F2SOCS3CREB1SMAD3SMAD4SMAD7TP63IL10RATREM1SFTPA1
Genes (24): AGT CREB1 CSF2 F2 FGF2 GH1 IL10RA IL1B IL2 IL3 IL5 OSM PPARG S100A9 SFTPA1 SMAD3 SMAD4 SMAD7 SOCS3 TGFB1 TNF TP63 TREM1 VEGFA

Column: 12864_2018_5303_MOESM1_ESM.docx-0-Gene_Symbol; 12864_2018_5303_MOESM1_ESM.docx-1-Gene_Symbol
Caption: instructions with mRNA enrichment. Complete details of this procedure are available in Additional file **1**  Complete details of the protocols used for library preparation, primer design and sequences, and qPCR analysis and performance. (DOCX 28 kb)
Genes (14): ABCC11 ADAM12 ASPHD1 CAV3 CFAP251 ELN FCGR2A MPZ PLIN4 PLN PLPPR4 RPRML SCN7A SEZ6L
